Source: Rummagene, which extracts columns of genes from supplementary tables. Genes are given as human symbols even where the study used another organism, and not in the table's order.

Genes (7): GPSM1, PDHA1, OR7E24, ATXN2, MYO15B, POU3F3, SPACA6
Column: oncotarget-08-106976.nxml--Symbol
Caption: Online Mendelian Inheritance in Man (OMIM) genes and clinical phenotypes are shown in Table **4**  SNPs- and small InDels-related OMIM genes and clinical phenotypesNACAPCDHB4PEX5PRR21CTBP1FAM47CUBXN11ODF2LDSPPPKD2KRTAP5-7CELA1ACANESX1BAGE5POU3F3ATXN2GPSM1MYO15BOR7E24SPACA6PPDHA1

Genes (22): DSPP, ESX1, OR7E24, NACA, ACAN, UBXN11, FAM47C, BAGE5, PCDHB4, SPACA6, CTBP1, PEX5, ATXN2, PRR21, CELA1, POU3F3, PDHA1, ODF2L, KRTAP5-7, MYO15B, GPSM1, PKD2
Column: oncotarget-08-106976.nxml--Gene

Paper: PMC5739789
